Paper: PMC5579720
Gene lists read by software from the paper's tables and supplementary files (Rummagene). Names were converted to human gene symbols, whatever the organism studied; row order is not kept.

Column: v1.xml-Table_1-Donor_gene
Genes (7): CASZ1, FGFR3, FTO, KRT14, SHANK3, TFG, ZNF750

Column: v1.xml-Table_1-Acceptor_gene
Genes (8): ADGRG7, CTNNBIP1, CYP19A1, KRT16, PDE4DIP, STOX2, TACC3, TBCD

Column: v1.xml-Table_2-Gene
Genes (19): ADGRG7, ANKRD30A, CD274, CSMD1, CYP19A1, DDC, DLG2, DNAH12, DNAH17, DNAH6, EGFR, ERBB4, FSIP1, KRT14, KRT19, LIPJ, PTPRT, TBCD, ZNF750

Column: v1.xml-Table_3-Donor_gene
Genes (6): B4GALT5, FGFR3, PTEN, RALY, TFG, ZNF750

Column: v1.xml-Table_3-Acceptor_gene
Genes (5): ADGRG7, ERBB4, LIPJ, PTPRT, TACC3
